Paper: PMC2655077
Source: Rummagene, which extracts columns of genes from supplementary tables. Genes are given as human symbols even where the study used another organism, and not in the table's order.

Column: v1.xml-Table_2-Subgroup
Genes (7): BRCA2 CCND1 CCND3 DNMT3A GPX1 PTGIS SULT1E1

Column: v1.xml-Table_3-Gene
Genes (28): ADH1B ADH1C AURKA CCND1 CCNE1 CDK6 CDKN1A CDKN1B CDKN2A CHEK2 DNMT3A DNMT3B EHMT1 EHMT2 ERBB2 ESR1 GPX4 IGF1R IGFBP3 MMP8 PGR PRDM2 PTGIS RB1 SHBG SULT1E1 TBXAS1 XRCC2
